Paper: PMC12019328
Gene lists read by software from the paper's tables and supplementary files (Rummagene). Names were converted to human gene symbols, whatever the organism studied; row order is not kept.

Column: 41598_2025_Article_96131.nxml-Table_1-Antibody
Genes (5): PRMT8, PRMT7, CARM1, PRMT5, PRMT1
